Paper: PMC12119900
Source: Rummagene, which extracts columns of genes from supplementary tables. Genes are given as human symbols even where the study used another organism, and not in the table's order.

Column: 41598_2025_Article_99659.nxml-Table_1-Name
Genes (10): ATP5PF, F10, F11, F12, F2, F3, F5, F7, F8, F9
